Paper: PMC3347324 (part 1 of 2)
Source: Rummagene, which extracts columns of genes from supplementary tables. Genes are given as human symbols even where the study used another organism, and not in the table's order.

Column: viruses-04-00581.nxml--Ensembl_Gene_ID
Caption: < 0.05 or 5 false positives out of 100 (Figure 1, Table 1 and **Table 2**)  The 25 most highly downregulated genes during acute HCV infection. Genes are presented in the order of fold change relative to controls and the time after HCV infection and FDR values are provided. Newly identified downregulated genes are shown in bold. A complete list of significantly upregulated genes are provided in Supplemental MaterialsGK2HCN1SLC32A1KCTD12GALR2EGR1EDG1NKIRZNF312AQP10PRR15LTBPIPCFHL5PPP2R2BCLDN14SERPINA11GPR109AGPR109BHPHPREPOPPOXFGF19
Genes (20): AQP10 CD300LF CFHR5 CLDN14 EGR1 EPO FEZF2 FGF19 GALR2 GK2 HCAR2 HCN1 KCTD12 PPOX PPP2R2B PRR15L PSMC3IP S1PR1 SERPINA11 SLC32A1

Column: viruses-04-00581.nxml--Gene_Name
Genes (21): AQP10 CFHR5 CLDN14 EGR1 EPO FEZF2 FGF19 GALR2 GK2 HCAR2 HCAR3 HCN1 HP HPR KCTD12 PPOX PPP2R2B PRR15L PSMC3IP SERPINA11 SLC32A1

Column: viruses-04-00581-s002.xls-6_hours-Ensembl_ID
Caption: of AKNA, MYC, and ANKRD1 mRNA transcripts was confirmed by qPCR (Figure 5 and **Supplemental Figures 1 and 2**)  XLS-Document (XLS, 484 KB)  Click here for additional data file
Genes (69): AMIGO2 ANKRD9 ATG13 BOLA1 CDK18 CENPE CNPY3 COQ2 CPLANE1 CXCL1 CYP1A1 DDIT4 DNAJC22 DUSP5 DUSP6 ECI1 EGR1 FEZF2 FGD4 FGF19 GALR2 GCLM HCN1 HDAC3 ICAM1 IER2 KCTD12 KIF20B KNL1 LGR5 LIFR LYAR MAP10 MAP4K5 MPV17L MUL1 MXD4 MYC MYCN NCDN NFIA NXT1 OCEL1 PGF PITX1 PPIP5K2 PPOX PRG4 PSMC3IP QSER1 RABAC1 RASD1 SIPA1 SLC16A3 SLC30A6 SLC50A1 SNX18 SOS1 STC2 STXBP4 THAP7 TIPARP TMEM18 USP45 VKORC1 VPS13A VPS41 ZFYVE9 ZNF622

Column: viruses-04-00581-s002.xls-6_hours-Gene_Name
Caption: of AKNA, MYC, and ANKRD1 mRNA transcripts was confirmed by qPCR (Figure 5 and **Supplemental Figures 1 and 2**)  XLS-Document (XLS, 484 KB)  Click here for additional data file
Genes (61): AMIGO2 ANKRD9 ATG13 BOLA1 CDK18 CENPE CNPY3 COQ2 CXCL1 CYP1A1 DDIT4 DUSP5 DUSP6 ECI1 EGR1 FEZF2 FGD4 FGF19 GALR2 GCLM HCN1 HDAC3 ICAM1 IER2 KCTD12 KIF20B KNL1 LGR5 LIFR LYAR MAP10 MAP4K5 MXD4 MYC MYCN NCDN NFIA NXT1 PGF PITX1 PPOX PRG4 PSMC3IP RABAC1 RASD1 SIPA1 SLC16A3 SLC30A6 SNX18 SOS1 STC2 STXBP4 THAP7 TIPARP TMEM18 USP45 VKORC1 VPS13A VPS41 ZFYVE9 ZNF622

Column: viruses-04-00581-s002.xls-48_hours-Ensembl_ID
Caption: of AKNA, MYC, and ANKRD1 mRNA transcripts was confirmed by qPCR (Figure 5 and **Supplemental Figures 1 and 2**)  XLS-Document (XLS, 484 KB)  Click here for additional data file
Genes (504): ABHD17A ABHD8 ABLIM3 ABR ACHE ACTRT3 ADAMTS13 ADCK1 ADCY7 ADM2 ADPRHL1 AGAP2 AGO2 AGRN AJUBA AKNA AKR1C3 AKR7A3 ALDH1L2 ALPK3 ALS2CL AMN AMOTL2 ANGPTL3 ANKRD1 ANKRD13D ANKRD9 ANTKMT ANXA1 APBA1 APBA3 APCS APOE ARHGAP33 ARHGAP45 ARHGEF2 ARPC3 ARVCF ASNS ATF3 ATG4D ATP23 BACH2 BAHD1 BBC3 BCAM BCAR1 BCL3 BCOR BEST1 BEX2 BHLHA15 BMP2 BOK BRF1 BRINP2 BROX BRSK1 BTN2A2 BTN3A2 C22orf23 CACFD1 CAMTA2 CAPN15 CAPN5 CARD10 CASZ1 CBARP CBX4 CC2D1A CCDC124 CCDC85B CCNE1 CCNK CD7 CDC42EP1 CDC42EP2 CEACAM5 CEBPB CEBPD CELSR1 CELSR2 CFD CFHR5 CHAC1 CHD8 CHPF CLBA1 CLCN7 CLDN4 CLPP CMTM8 COL4A4 COMMD5 CORO7-PAM16 CPAP CPLX1 CREB5 CRELD1 CRYM CSF1 CSRNP1 CTDP1 CTH CTHRC1 CTSD CTU1 CXCL2 CXCL3 CYP51A1 DCHS1 DCP2 DDIT3 DDIT4 DGKQ DGKZ DIRAS1 DLK2 DLX2 DMPK DMWD DMXL2 DOHH DUS3L DUSP1 DUSP4 DUSP8 EBF4 EEF2 EFNA5 EIF5B ELF3 ELMO3 EPHA2 EPN3 EPOR ERF ERI2 ERN1 ESRRA F5 FAM3A FANCE FASN FBXL14 FBXL6 FBXW4 FJX1 FLCN FLNC FOSB FOXD2 FOXP4 FOXQ1 FRAT1 FSCN1 FSTL3 FUT1 FZR1 G6PC3 GAPDHS GDF15 GEM GEMIN2 GGTLC1 GIGYF1 GLI1 GNAT1 GPR137 GPR146 GPR153 GPR39 GRAMD1A GSPT2 GTPBP2 H2AC21 H2AC25 HDAC5 HDAC9 HELZ2 HERPUD1 HES4 HID1 HKDC1 HLA-C HMGN2 HOXD1 HS3ST3A1 HSD17B1 HSD17B14 HSPB7 HSPB8 HSPG2 HTATSF1 IDUA IER2 IGF2BP2 IHH IL17RA INHBE IRF2BP1 IRF2BP2 IRS2 IRX3 ISL1 ISL2 JDP2 JMJD8 JUN JUNB JUND KATNB1 KAZALD1 KCNC4 KCTD17 KDM5D KIF21B KIF3C KLF16 KLF4 KLF6 KLHDC7B KMT2D KMT2E LAGE3 LARP6 LBX2 LOXL3 LRGUK LRRC3 LSR LTBP1 LTBP3 LZTS3 MAF1 MAFF MAFG MAFK MANSC1 MAP1S MAP3K10 MAP3K21 MAP3K6 MAP7D1 MAP7D3 MAPK8IP1 MARCHF1 MARK4 MAZ MCOLN1 MEF2D METRN MEX3B MEX3D MFSD12 MIB2 MICAL1 MICALL1 MIIP MINDY1 MMP17 MMP25 MNT MOB3C MTHFD2 MVP MXRA8 MYBL1 MYC MYO7A N4BP3 NEXN NFKB2 NFKBID NFKBIE NIBAN1 NLRX1 NOP53 NOTCH3 NR4A1 NRTN NUMBL NUPR1 OCEL1 OXTR PALMD PARM1 PCK2 PCNX3 PCSK9 PDX1 PEX14 PEX16 PGGHG PGLS PGP PHLDA1 PIEZO1 PIEZO2 PIM3 PIP5K1C PITPNM1 PITPNM2 PKD1 PKLR PKMYT1 PKN3 PLA2G4C PLCD3 PLD3 PLEC PNPLA6 POLR2K POLRMT POMP PPARGC1A PPP1R13L PPP1R15A PPP1R16A PPP1R35 PRDM16 PRELID3A PRICKLE3 PRKD2 PRRT2 PRRT3 PTP4A3 PTPN23 PTPRCAP PTPRH PTPRU PURG PUS1 PXK RAB11B RAB3IL1 RAB40A RAB40C RABAC1 RABEP2 RAI1 RASGEF1B RBCK1 RCN1 RELB RELL2 RELT REX1BD RFXAP RHOF RILP RMI1 RNF19B RNF44 RPL22L1 RTN4R RTN4RL1 S100P SAC3D1 SAMD4A SAMHD1 SCAND1 SCLY SCNN1A SCRIB SDF2L1 SEMA3B SEMA6B SERINC2 SERTAD1 SESN2 SFN SH2B3 SH3BP2 SH3TC1 SHB SHH SHMT2 SHROOM1 SIPA1 SIX5 SLC10A3 SLC12A4 SLC12A7 SLC17A1 SLC17A2 SLC1A4 SLC1A5 SLC22A15 SLC25A14 SLC25A45 SLC25A6 SLC27A3 SLC2A6 SLC34A2 SLC3A2 SLC43A1 SLC4A5 SLC51A SLC52A2 SLC66A1 SLC6A9 SLC7A1 SLC7A11 SLC7A5 SMAD6 SMAD7 SOCS3 SOX12 SP5 SPATA25 SPATA2L SPN SPNS1 SPON2 SPPL2B SPRYD7 STC2 STK11 STOX2 SV2A SYDE1 SYNGR3 SYNPO SYT11 TAS2R5 TBC1D19 TCEA2 TCP11L2 TEDC1 TELO2 THBS1 THPO THSD4 TIMD4 TIMM29 TJAP1 TLNRD1 TMC4 TMCO4 TMEM134 TMEM151A TMPRSS6 TNFRSF12A TNFRSF9 TNS2 TOP1 TOR4A TP53I13 TPRN TPST2 TRADD TRAF1 TRAPPC6A TRIB3 TRIM11 TRPM4 TRPM6 TSC22D2 TSSK6 TTC19 TTC22 TTC7B UAP1L1 UBXN6 UNC5B UNC93B1 VILL VLDLR VMA22 VPS18 VWCE WDR24 WDR83 WNT5A YRDC ZBTB32 ZBTB7B ZC3H13 ZC3H3 ZFHX2 ZFPM1 ZMIZ2 ZNF205 ZNF219 ZNF257 ZNF280D ZNF319 ZNF335 ZNF362 ZNF408 ZNF444 ZNF446 ZNF48 ZNF524 ZNF598 ZNF653 ZNF680 ZNF687 ZNF703 ZNF771 ZNF787 ZNHIT2 ZSCAN18

Column: viruses-04-00581-s002.xls-48_hours-Gene_Name
Caption: of AKNA, MYC, and ANKRD1 mRNA transcripts was confirmed by qPCR (Figure 5 and **Supplemental Figures 1 and 2**)  XLS-Document (XLS, 484 KB)  Click here for additional data file
Genes (447): ABHD17A ABHD8 ABLIM3 ABR ACHE ACTRT3 ADAMTS13 ADCK1 ADCY7 ADM2 ADPRHL1 AGAP2 AGO2 AGRN AJUBA AKNA AKR1C3 AKR7A3 ALDH1L2 ALPK3 ALS2CL AMN AMOTL2 ANGPTL3 ANKRD1 ANKRD9 ANXA1 APBA1 APBA3 APCS APOE AREG ARHGAP33 ARHGAP45 ARHGEF2 ARPC3 ARVCF ASNS ATF3 ATG4D ATP23 BACH2 BAHD1 BBC3 BCAM BCAR1 BCL3 BCOR BEST1 BEX2 BHLHA15 BMP2 BOK BRF1 BRSK1 BTN2A2 BTN3A2 C22orf23 CACFD1 CAMTA2 CAPN15 CAPN5 CARD10 CBARP CBX4 CCDC85B CCNE1 CCNK CD7 CDC42EP1 CDC42EP2 CEACAM5 CEBPB CEBPD CELSR1 CELSR2 CFD CFHR5 CHD8 CHPF CLBA1 CLCN7 CLDN4 CLPP CMTM8 COL4A4 COMMD5 CORO7 CPAP CPLX1 CREB5 CRELD1 CRYM CSF1 CSRNP1 CTDP1 CTH CTHRC1 CTSD CTSO CXCL2 CXCL3 CYP51A1 DCHS1 DCP2 DDIT3 DDIT4 DGKQ DGKZ DIRAS1 DLK2 DLX2 DMPK DMWD DMXL2 DUSP1 DUSP4 DUSP8 EEF2 EFNA5 EIF5B ELF3 ELMO3 EPHA2 EPN3 EPOR ERF ERN1 ESRRA F5 FAM3A FANCE FASN FBXL14 FBXL6 FBXW4 FJX1 FLCN FLNC FOSB FOXD2 FOXP4 FOXQ1 FRAT1 FSCN1 FSTL3 FUT1 FZR1 G6PC3 GAPDHS GDF15 GEM GGTLC1 GGTLC2 GIGYF1 GLI1 GNAT1 GPR146 GPR153 GPR39 GRAMD1A GSPT2 H2AC21 H2AC25 HDAC5 HDAC9 HELZ2 HERPUD1 HES4 HID1 HLA-B HLA-C HMGN2 HOXD1 HS3ST3A1 HSD17B1 HSD17B14 HSPB7 HSPB8 HSPG2 HTATSF1 IDUA IER2 IGF2BP2 IHH IL17RA INHBE IQCB1 IRF2BP1 IRF2BP2 IRS2 IRX3 ISL1 ISL2 JDP2 JUN JUNB JUND KATNB1 KAZALD1 KCNC4 KDM5D KIF21B KIF3C KLF16 KLF4 KLF6 KLHDC7B KMT2E LAGE3 LBX2 LOXL3 LRRC3 LSR LTBP1 LTBP3 MAF1 MAFF MAFG MAFK MANSC1 MAP1S MAP3K10 MAP3K6 MAPK8IP1 MARK4 MAZ MCOLN1 MEF2B MEF2D METRN MEX3B MEX3D MFSD12 MIB2 MICAL1 MICALL1 MMP17 MMP25 MNT MOB3C MTHFD2 MVP MYBL1 MYC MYO7A N4BP3 NAT8 NEXN NFKB2 NFKBID NFKBIE NIBAN1 NLRX1 NOP53 NOTCH3 NR4A1 NRTN NUMBL OXTR PALMD PARM1 PCK2 PCNX3 PCSK9 PDX1 PEX14 PEX16 PGLS PHLDA1 PIEZO1 PIEZO2 PIM3 PIP5K1C PITPNM1 PITPNM2 PKD1 PKLR PKMYT1 PKN3 PLA2G4C PLCD3 PLD3 PLEC POLR2K POLRMT POMP PPARGC1A PPP1R13L PPP1R15A PPP1R16A PRDM16 PRELID3A PRICKLE3 PRKD2 PTP4A3 PTPN23 PTPRCAP PTPRH PTPRU PURG PUS1 PXK RAB11B RAB3IL1 RAB40A RAB40C RABAC1 RABEP2 RAI1 RASGEF1B RBCK1 RCN1 RELB RELL2 RELT RFXAP RHOF RILP RMI1 RNF19B RNF44 RPL41 RTN4R RTN4RL1 S100P SAC3D1 SAMD4A SAMHD1 SCAND1 SCLY SCNN1A SCRIB SDF2L1 SEMA3B SEMA6B SERINC2 SERTAD1 SESN2 SFN SH2B3 SH3BP2 SH3TC1 SHANK3 SHB SHH SHMT2 SHROOM1 SIPA1 SIX5 SLC10A3 SLC12A4 SLC12A7 SLC17A1 SLC17A2 SLC1A4 SLC1A5 SLC22A15 SLC25A14 SLC25A6 SLC27A3 SLC29A4 SLC2A6 SLC34A2 SLC3A2 SLC43A1 SLC4A5 SLC51A SLC52A2 SLC66A1 SLC6A9 SLC7A1 SLC7A11 SLC7A5 SMAD6 SMAD7 SOCS3 SOX12 SP5 SPATA25 SPN SPNS1 SPON2 SPPL2B SPRYD7 STC2 STK11 SV2A SYNGR3 SYNPO SYT11 TAS2R5 TBC1D19 TBC1D3 TCEA2 TEDC1 THBS1 THPO TIMD4 TJAP1 TLNRD1 TMC4 TMPRSS6 TNFRSF12A TNFRSF9 TNS2 TOP1 TPRN TPST2 TRADD TRAF1 TRIB3 TRIM11 TRPM4 TRPM6 TSSK6 TTC19 TTC7B UAP1L1 UBXN6 UNC5B UNC93B1 VILL VLDLR VPS18 WDR24 WNT5A YRDC ZBTB32 ZBTB7B ZC3H13 ZC3H3 ZFHX2 ZFPM1 ZNF205 ZNF219 ZNF257 ZNF280D ZNF319 ZNF335 ZNF408 ZNF444 ZNF48 ZNF524 ZNF598 ZNF653 ZNHIT2

Column: viruses-04-00581-s002.xls-72_hours-Ensembl
Caption: of AKNA, MYC, and ANKRD1 mRNA transcripts was confirmed by qPCR (Figure 5 and **Supplemental Figures 1 and 2**)  XLS-Document (XLS, 484 KB)  Click here for additional data file
Genes (1577): AAK1 AARS1 ABCB8 ABCC10 ABCC4 ABCC5 ABHD5 ABLIM3 ABRAXAS1 ABTB2 ACADSB ACSL1 ACTR5 ACVR1 ADAM17 ADAMTS13 ADARB1 ADGRE5 ADGRV1 ADH6 ADI1 ADM ADM2 ADNP ADO ADRM1 ADSS2 AEBP2 AEN AFAP1 AFF3 AFF4 AGA AGFG1 AGO2 AGO3 AGPS AGTPBP1 AGTRAP AGXT AGXT2 AHCTF1 AHCYL2 AHDC1 AHR AJUBA AKAP17A AKNA AKR1D1 ALAD ALDH16A1 ALDH1L2 ALDOC ALG14 ALG2 ALPK3 AMDHD2 AMIGO3 AMMECR1L AMOT AMOTL2 ANKAR ANKDD1A ANKRD1 ANKRD12 ANKRD13B ANKRD13C ANKRD13D ANKRD54 ANKS1A ANKS1B ANTKMT ANTXR2 ANXA3 AP1AR AP5S1 APOA2 AQP10 ARFGEF1 ARFGEF2 ARFIP1 ARG1 ARHGAP29 ARHGDIA ARHGEF2 ARHGEF40 ARID3A ARL13B ARL2 ARL4A ARL5B ARL8A ARL8B ARMC10 ARSD ARVCF ASAH1 ASB13 ASB6 ASNS ASS1 ATAD3A ATAD3B ATAD5 ATF3 ATF4 ATG101 ATG3 ATG4B ATG4D ATL3 ATN1 ATP11A ATP11B ATP13A1 ATP13A2 ATP2B4 ATP5F1D ATP6V0A2 ATP9B ATRIP ATXN2L AXIN1 B3GAT3 B3GNT7 B4GALT7 BACH2 BAD BAG1 BAMBI BANP BAZ1A BBC3 BCAN BCAR1 BCAR3 BCAS3 BCAT1 BEND7 BEST1 BEX1 BEX2 BHLHA15 BLOC1S4 BLTP3A BMF BMP2 BMP2K BNIP1 BNIP2 BNIP3 BNIP3L BOK BOLA1 BORCS7 BRAP BRD1 BRD3 BRD4 BRD9 BRF1 BRMS1 BRPF1 BRWD1 BTBD1 BTBD10 BYSL C10orf95 C12orf57 C15orf61 C19orf25 C1orf115 C1orf159 C1orf35 C5orf22 C8A CAB39 CABLES1 CADPS2 CALD1 CAMK2N2 CAMLG CAMSAP1 CANX CAPN15 CAPN2 CAPN5 CAPN7 CARS1 CARS2 CASKIN2 CASP8 CASZ1 CBARP CBFA2T2 CBL CBR1 CBX4 CBX6 CC2D1A CCDC142 CCDC174 CCDC183 CCDC186 CCDC22 CCDC6 CCDC93 CCDC9B CCN1 CCN2 CCNJ CCNT2 CCSER2 CD151 CD300LF CD320 CD55 CDC16 CDC42EP1 CDCA4 CDH2 CDK13 CDK14 CDK19 CDK2AP2 CDK5R1 CDK9 CDKN2AIP CDKN2B CDR2L CEBPB CEBPG CELSR1 CELSR2 CELSR3 CENPC CENPF CEP104 CEP170 CEP170B CEP76 CEP83 CGRRF1 CHAC1 CHERP CHFR CHKA CHMP4C CHMP6 CHORDC1 CHST10 CHST3 CHTF18 CHUK CIAO3 CIAPIN1 CISD2 CLCF1 CLCN7 CLDN14 CLDN3 CLDN7 CLDN9 CLGN CLIC4 CLIP1 CLIP4 CLTA CLUH CMSS1 CMTM4 CMTR2 CNDP2 CNIH4 CNNM2 CNOT12 COG3 COG7 COMMD5 COMT COPE COQ10B COQ4 CORO1B CORO7-PAM16 CPE CPEB4 CPLANE2 CREB3 CREB5 CREBRF CREM CROCC CSF1 CSNK1G3 CSNK2A2 CSRNP1 CSRNP2 CSTB CTH CTNS CTTNBP2 CUL9 CXCL1 CXCL2 CXCL5 CXCL8 CXXC5 CYB5R1 CYLD CYP20A1 CYP26B1 DAAM1 DAB2 DAGLA DAPK3 DBN1 DBR1 DCAF1 DCAF10 DCAF4 DCHS1 DCP1B DCP2 DCUN1D3 DDHD1 DDIT3 DDIT4 DDR2 DDRGK1 DDX10 DDX19B DDX20 DDX27 DDX28 DDX31 DDX49 DDX55 DEF8 DEGS1 DENND4B DEPP1 DERL1 DERL2 DGCR6 DGCR6L DGKH DGKQ DHRS13 DHRS4 DHRS7 DHX33 DHX34 DHX37 DIMT1 DKC1 DLAT DLG5 DNAAF5 DNAJA2 DNAJA3 DNAJB5 DNAJB9 DNAJC10 DNAJC18 DNAJC2 DNAJC25 DNAJC3 DNAJC4 DNASE2 DNPEP DNTTIP2 DOCK11 DOHH DPH1 DPH2 DPH7 DPY19L3 DSC2 DST DTNA DTX3 DTX3L DUS3L DUSP1 DUSP10 DUSP12 DUSP16 DUSP4 DUSP5 DUSP7 DUSP8 DYM DYNC1LI1 DYNC1LI2 E4F1 EAPP ECE2 ECI1 EEA1 EEF2 EEFSEC EFL1 EHD4 EIF1 EIF2B2 EIF3J EIF4EBP1 EIPR1 ELAVL3 ELF1 ELF2 ELK1 ELK4 ELL ELOB ELOF1 EMILIN2 ENAH ENC1 ENOX2 EP400 EPHA2 EPO EPS15L1 ERAP1 ERF ERN1 ERO1B ERP44 ESF1 ESRRA EXOC3 EXOSC4 EXOSC5 EXOSC8 F12 FAAP100 FABP1 FABP3 FADD FADS3 FAF1 FAHD1 FAM135A FAM13A FAM177A1 FAM20A FAM50A FAM50B FAM53B FAM53C FASTKD1 FBLIM1 FBN1 FBRS FBXL14 FBXL18 FBXL2 FBXL6 FBXO45 FBXW5 FEM1A FEZ2 FEZF2 FGF2 FGFRL1 FHIP2B FHOD3 FIBIN FJX1 FKBP10 FKBP2 FKRP FLCN FLII FLNC FLRT2 FLRT3 FLVCR1 FMNL2 FMO5 FNBP1L FNBP4 FNDC3B FNIP1 FOSL2 FOXK2 FOXP4 FOXQ1 FRAT1 FRAT2 FST FSTL1 FSTL3 FTSJ1 FURIN FUT1 FUT5 FYN FYRD1 FZD9 G6PC3 G6PD GADD45A GAK GAREM1 GARS1 GATA2 GATA6 GBE1 GCAT GCC1 GCLC GCNT1 GCNT3 GDF1 GDF15 GEM GIGYF1 GIPC1 GIT1 GJB1 GJD3 GK2 GLA GLI1 GLRX3 GLS GM2A GMPPB GNA13 GNAQ GNAZ GNB1L GNG5 GNPTG GNS GOLGA1 GOLGA4 GPATCH4 GPN2 GPR35 GPRC5C GPSM1 GPT2 GRB14 GRINA GRPEL2 GSN GTF2B GTF2H1 GTPBP2 GTPBP4 GTPBP6 GTPBP8 GULP1 GZF1 H1-1 H1-10 H1-4 H2AC20 H2AC25 HAGHL HAUS6 HCAR2 HDAC10 HDAC3 HDAC4 HDAC9 HEATR1 HEATR6 HECA HELZ2 HERC1 HERPUD1 HERPUD2 HES4 HEXD HEY1 HGSNAT HID1 HILPDA HINT3 HIVEP2 HKDC1 HLCS HM13 HMGCS2 HMGN4 HNF4G HOXC13 HPS6 HS3ST3A1 HS3ST3B1 HSD17B14 HSPA13 HSPA5 HSPA9 HSPB1 HSPB8 HSPH1 HYAL2 HYOU1 IARS1 IBTK ICA1 ICAM1 ID1 ID2 ID3 IER2 IER3IP1 IFITM3 IFNAR2 IFRD1 IFRD2 IGDCC3 IGFBP7 IL17RA IL17RD IL32 IL4R IL6ST INF2 INHBA INHBE INO80E INPP1 INPP4A INPP5E INPP5K INSIG2 INVS IP6K1 IPO7 IPPK IRAK2 IRF1 IRF2BP2 IRGQ IRS1 IRS2 ISG15 ISG20 ISL2 ITFG2 ITPKC JADE2 JADE3 JAG2 JAK1 JAZF1 JDP2 JMJD4 JMY JUN JUNB JUND KANSL1 KATNB1 KCMF1 KCNG3 KCNMB3 KCTD12 KCTD15 KDSR KEAP1 KICS2 KIDINS220 KIF21A KIF21B KIF5B KIFC3 KLC2 KLF10 KLF11 KLF13 KLF15 KLF4 KLF6 KLHDC7B KLHL11 KLHL18 KLHL21 KLHL22 KLHL24 KLHL30 KLHL42 KMT5C KPNA3 KPNA4 KREMEN1 KRT18 KRT19 KRT8 KRTCAP2 KTI12 KTN1 LACTB2 LAD1 LAMA3 LARP6 LARS1 LCLAT1 LENG1 LETM1 LGALS3 LHFPL2 LIF LIMD2 LIMK1 LITAF LLGL2 LMLN LMNA LMO4 LONP1 LONRF1 LONRF3 LOX LPXN LRIF1 LRRC14 LRRC4 LRRC8A LRRC8D LRSAM1 LRWD1 LSG1 LTBP1 LURAP1L LUZP1 LYRM1 LYSET LYSMD4 LZTS2 LZTS3 MACO1 MAEA MAFF MAFG MAFK MAMDC4 MAML3 MANF MAP1B MAP1LC3B MAP1S MAP3K10 MAP3K12 MAP4K3 MAPK12 MAPK8IP1 MAPK8IP2 MAPK8IP3 MARCHF5 MARK4 MARS1 MBD3 MBNL2 MCAM MCFD2 MCL1 MCM3AP MCOLN1 MCOLN3 MDM2 MED10 MED15 MED16 MED17 MED22 MEF2A METRNL MEX3B MEX3C MEX3D MFHAS1 MFSD6 MGA MGAT4C MIA2 MIB2 MICAL1 MICALL1 MID1IP1 MIDEAS MIIP MITD1 MLLT1 MLXIPL MLYCD MMP14 MNT MOB1B MON1B MORC3 MOSPD1 MPZL2 MRAS MRM3 MRNIP MRPL34 MRPL48 MRPL58 MRPS12 MRPS26 MSANTD3 MSI2 MTDH MTG2 MTHFD1L MTHFD2 MTHFD2L MTMR6 MUS81 MVB12A MXD1 MXRA8 MYBBP1A MYC MYCBP2 MYCL MYEF2 MYO1A MYO9A MYO9B N4BP2 NAA40 NACC2 NAF1 NAMPT NAPRT NARS1 NAT9 NBEA NCDN NDOR1 NDRG1 NDUFAF2 NDUFAF3 NDUFS7 NEB NENF NES NEURL2 NEURL3 NEURL4 NFE2L1 NFIL3 NFIX NFKB2 NFKBIA NFKBIB NFKBID NFKBIE NFXL1 NIBAN1 NIFK NINJ1 NINL NIPA1 NIPAL2 NKAPD1 NKIRAS1 NME3 NOB1 NOC3L NOL10 NOL4L NOP16 NOSTRIN NOTCH1 NPAS2 NPDC1 NPRL2 NR0B2 NR1D1 NR1D2 NR2C1 NR3C1 NR4A1 NRCAM NRIP1 NRP2 NT5C NT5C1B NT5E NUMBL NUP58 NUPR1 NUS1 NVL OCLN OGFOD2 OPA1 OPLAH ORAI2 ORAI3 ORC5 OSBP2 OSGIN1 OSGIN2 OSTM1 OXTR P4HA1 PABPC1 PABPC3 PACC1 PACS1 PAFAH2 PAIP1 PANX1 PAQR3 PARD3 PARP3 PARS2 PATZ1 PAWR PCBP1 PCBP2 PCBP4 PCK2 PDCD2L PDCD7 PDE3A PDE4D PDGFA PDLIM2 PDLIM3 PDPK1 PDRG1 PDS5B PDZK1 PELP1 PER1 PES1 PEX1 PEX14 PEX16 PFKFB2 PFKFB4 PGAP6 PGK1 PHF14 PHGDH PHIP PHLDA1 PHLPP1 PHLPP2 PIAS1 PIAS3 PICK1 PIDD1 PIEZO1 PIK3IP1 PILRB PIM3 PIP4P1 PITPNM1 PITX1 PKD1 PLA1A PLA2G4C PLBD2 PLCG2 PLEC PLEKHA3 PLG PLIN3 PLK2 PLPP1 PLPP3 PLXNA1 PLXNA3 PLXNB2 PMAIP1 PNMA3 PNPLA8 POLB POLD1 POLM POLR1A POLR1C POLR1G POLR3C POLRMT POMT1 PPA1 PPAN PPARGC1B PPFIA1 PPM1E PPM1M PPP1R15A PPP1R15B PPP1R3C PPP1R8 PPP2R2B PPP2R5A PPP3CB PPP4R2 PPRC1 PRDM4 PREB PRELID3A PRICKLE3 PRKAA2 PRKAR1B PRKRA PRMT2IP PRMT3 PROSER2 PRR14 PRR15L PRSS23 PSAT1 PSEN2 PSMD6 PSMG1 PTBP2 PTDSS2 PTMS PTOV1 PTPDC1 PTPN21 PTPN23 PTPRK PUF60 PUS1 PUS7 PXK PYCR3 PYGB RAB11B RAB32 RAB37 RAB3IL1 RAB9A RABEP2 RABGGTB RABL3 RABL6 RAD50 RAD51D RAI1 RANGAP1 RAP1GAP RAP1GDS1 RASD1 RASEF RASGEF1B RASSF1 RASSF7 RBCK1 RBL1 RBM24 RBM28 RCAN2 RCL1 RCN1 RECQL5 RELB REPS1 REV1 REV3L REXO4 RFNG RFXAP RGS2 RHBDD2 RHBDD3 RHBDF1 RHBDF2 RHOB RHOBTB1 RHOF RHOQ RHOT1 RHOU RHPN1 RIOK3 RIOX1 RIPK1 RIPOR1 RIPOR3 RMP64 RNASEH1 RND3 RNF139 RNF166 RNF207 RNF41 RNF44 RNF6 RNH1 RNPEPL1 RO60 RP9 RPAP2 RPF2 RPGR RPIA RPL13 RPLP2 RPP25 RPP38 RPRD1A RPS16 RPS2 RPS21 RPS6KC1 RPUSD1 RRAD RRAGC RRM2 RRN3 RRP1 RRP12 RRP7A RRP9 RRS1 RSAD1 RSBN1 RTCA RTN4RL2 RTRAF RUFY3 RUNX1 RXYLT1 S100P S1PR1 SACS SAMD4A SARS1 SBDS SBF1 SBK1 SBNO1 SCAMP1 SCAND1 SCLY SCMH1 SCYL2 SDC3 SDF2L1 SDSL SEC23IP SEL1L SELENOS SEMA3B SEMA4C SEMA6A SEMA7A SENP6 SEPSECS SERPINA11 SERPINE2 SESN2 SETD7 SETMAR SFT2D1 SFT2D3 SFXN4 SGSH SH2B2 SH2B3 SH3BP2 SH3KBP1 SH3PXD2A SH3RF1 SH3TC1 SHB SHMT2 SHPK SIAE SIK1 SINHCAF SIPA1L2 SIRT1 SIVA1 SKI SKIL SLC12A2 SLC12A7 SLC16A12 SLC16A4 SLC16A7 SLC17A2 SLC17A9 SLC19A1 SLC1A4 SLC1A5 SLC20A1 SLC20A2 SLC22A15 SLC25A10 SLC25A25 SLC25A36 SLC25A46 SLC25A6 SLC26A1 SLC26A11 SLC27A4 SLC2A11 SLC2A4 SLC2A6 SLC2A8 SLC32A1 SLC33A1 SLC34A2 SLC35B3 SLC35E3 SLC35F6 SLC38A10 SLC38A2 SLC38A9 SLC3A2 SLC43A1 SLC43A2 SLC46A1 SLC4A11 SLC4A5 SLC4A7 SLC52A2 SLC5A10 SLC60A2 SLC61A1 SLC66A1 SLC6A9 SLC71A2 SLC7A1 SLC7A11 SLC7A5 SLC9A1 SLC9B2 SLC9D1 SLX9 SMAD6 SMAD7 SMCHD1 SMCR8 SMG1 SMG6 SMG8 SMG9 SMIM29 SMNDC1 SMOC1 SMOX SMTN SMURF2 SNTB1 SNX18 SNX19 SOCS3 SORBS1 SORL1 SOWAHC SOX4 SOX9 SP100 SP5 SPAG9 SPARC SPATA13 SPATA20 SPATA2L SPCS3 SPHK1 SPHK2 SPIRE2 SPNS1 SPOCK2 SPON2 SPRED1 SPRTN SPRY2 SPRY4 SPSB2 SPTBN1 SPTBN2 SPTBN5 SQSTM1 SREBF1 SREK1 SRF SRPRB SRSF6 SSR3 SSR4 SSTR2 ST3GAL1 STAG1 STC2 STEAP3 STIM2 STK38L STOML1 STX17 STX18 STX3 STX6 STXBP3 SUCO SULT1C4 SURF6 SUSD1 SV2A SWAP70 SWT1 SYF2 SYNGR3 SYNM SYT11 SYTL5 TACC2 TAF1 TAF1A TAF1C TAF1L TAMM41 TARS1 TAX1BP1 TAX1BP3 TBC1D12 TBC1D16 TBC1D25 TBC1D9 TBL2 TBL3 TBPL1 TBX2 TCF12 TCF7L2 TCP11L2 TDG TEAD3 TEAD4 TEDC1 TENT5A TENT5B TERT TES TFAM TFDP2 TFE3 TFEB TGFBRAP1 TGIF1 TGIF2 THAP7 THAP8 THBS1 THSD4 TIGAR TIGD5 TIMM29 TIMM44 TJP1 TLE1 TLE4 TLNRD1 TM2D3 TMC7 TMCC1 TMCO4 TMED5 TMEM115 TMEM140 TMEM151A TMEM170A TMEM216 TMEM260 TMEM33 TMEM37 TMEM44 TMEM60 TMEM87A TMEM87B TMPRSS9 TMT1A TMX3 TNFAIP2 TNFRSF10D TNFRSF12A TNFRSF1A TNFRSF21 TNKS2 TNPO1 TNPO2 TNS1 TNS3 TOB1 TOGARAM1 TOLLIP TOR4A TOX3 TP53BP2 TP53INP1 TP53RK TPRA1 TPST2 TRABD TRAF2 TRAF3 TRAF4 TRAM1 TRAPPC13 TRIB1 TRIB3 TRIM11 TRIM2 TRIM27 TRIM35 TRIM47 TRIM65 TRIM8 TRIP6 TRMT1 TRMT10C TRMT2A TRMT44 TRMT6 TRMT61A TSC2 TSC22D2 TSEN15 TSPAN4 TSPYL2 TSR1 TSSC4 TTC17 TTC21B TTC39A TTL TTLL12 TUBA4A TUBB2A TUBB4A TUBE1 TUBGCP6 TUT4 TWNK UAP1L1 UBALD1 UBC UBN1 UBXN4 UCHL5 UCKL1 UGDH UGT1A6 ULBP1 ULK1 ULK3 UNC50 UNC5B UNKL UPF1 UPF3A UPF3B URB1 URB2 USP15 USP20 USP36 USP42 USP54 UTP11 UTP14A UTP25 UTP3 VAC14 VANGL1 VAPA VCAN VEZT VIM VPS13C VPS18 VPS37B VPS37C WARS1 WBP1L WDFY2 WDR24 WDR35 WDR45 WDR62 WDR77 WDR81 WEE1 WFS1 WIPI1 WNK2 WRN XAB2 XBP1 XPO5 XPOT XRN2 YARS1 YARS2 YJU2B YRDC ZBTB10 ZBTB16 ZBTB20 ZBTB21 ZBTB35 ZBTB38 ZBTB4 ZBTB45 ZBTB7B ZC3H12A ZC3H13 ZCCHC10 ZEB1 ZFAND2A ZFAND3 ZFAND5 ZFHX2 ZFP36L1 ZFP62 ZFP69B ZFP91 ZFPL1 ZFPM1 ZGPAT ZIC4 ZKSCAN7 ZMYM5 ZMYND11 ZNF141 ZNF142 ZNF205 ZNF263 ZNF274 ZNF302 ZNF319 ZNF324 ZNF35 ZNF354B ZNF418 ZNF425 ZNF451 ZNF473 ZNF48 ZNF510 ZNF516 ZNF532 ZNF543 ZNF552 ZNF574 ZNF579 ZNF598 ZNF669 ZNF678 ZNF696 ZNF703 ZNF706 ZNF71 ZNF74 ZNF746 ZNF768 ZNF770 ZNF777 ZNF800 ZNF821 ZNRF2 ZSCAN2 ZSCAN29 ZXDA ZXDC ZZZ3
